Paper: PMC9907725
Gene lists read by software from the paper's tables and supplementary files (Rummagene). Names were converted to human gene symbols, whatever the organism studied; row order is not kept.

Column: nihms-1865369.nxml--Genes
Caption: to cause varied neurodegenerative diseases, including amyotrophic lateral sclerosis (ALS) and frontotemporal dementia (FTD) (**Table 3**)  Mutations of RNA-binding proteins linked to ALS/FTD spectrumTARDBPFUSHNRNPA1HNRNPA2/B1TIA1MATR3TAF15EWSR1ANGGLE1SETXARHGEF28SOD1ATXN2C9orf72
Genes (14): TAF15 HNRNPA1 C9orf72 EWSR1 GLE1 ANG SETX TIA1 FUS MATR3 TARDBP SOD1 ARHGEF28 ATXN2
